Paper: PMC12870731
Source: Rummagene, which extracts columns of genes from supplementary tables. Genes are given as human symbols even where the study used another organism, and not in the table's order.

Column: 12964_2025_2639_MOESM2_ESM.xlsx-Supplement_to_Fig4-Unnamed_1
Genes (69): TGFA, AHR, NAB2, CCN2, APBB1, CYP1A1, FOS, CTSD, VEGFA, VDR, PTCH1, EBAG9, TFF1, NCOA3, SNAI1, GUSB, MTA1, BDNF, CCND1, FOXA1, WNT4, IGFBP5, S100A6, NRIP1, NR2F6, MED1, NCOR2, PDZK1, G6PD, BCAR1, EGR3, IGF1, ERBB2, RARA, GPER1, BMP7, EFNA5, NCOA2, BMP4, ACTB, BCL2L1, CAV1, SAFB, CKB, CITED2, SPP1, NR0B2, LPL, WNT5A, IGFBP4, LTBP1, MAFF, TGFB3, L1CAM, KLK3, CCL2, XBP1, NRP1, SOCS3, CCN5, NCOR1, B2M, NR0B1, JUNB, PGR, IRS1, NR5A2, ESR1, BRCA1

Column: 12964_2025_2639_MOESM3_ESM.xlsx-Genes_in_Figure_5A-Unnamed_2
Genes (276): SYT12, KDM4B, BATF, ELF3, SLC22A5, PGR, LRIG1, SCUBE2, CYP26B1, AMFR, CDC20, DHCR7, OPN3, SOX3, PTGER3, ARL3, DHRS2, RET, CANT1, MYOF, CYP4F11, PCP4, ELF1, MSMB, FKBP4, SNX24, MYB, ISG20L2, JAK2, RBBP8, ISG20, LAMC2, ENDOD1, MREG, XRCC3, GJA1, UNC119, CELSR1, MPPED2, GJB3, MYC, SLC29A1, METTL3, DNAJC12, SYBU, COX6C, SCARB1, AKAP1, FASN, TUBB2B, RHOBTB3, TMEM164, ABCA3, TGIF2, S100A9, P2RY2, ESRP2, SYNGR1, SIAH2, TRIM29, PDLIM3, PTPN6, SLC26A2, TFF3, FLNB, DEPTOR, PLAC1, ID2, KLF4, TST, KRT18, IGSF1, B4GALT1, TPD52L1, KRT19, XBP1, TBC1D30, STIL, IGFBP4, KRT13, PRKAR2B, HOMER2, NAV2, HSPB8, SLC1A4, CAV1, HES1, ADCY9, NAB2, MEST, DUSP2, PMAIP1, TSKU, TGM2, SORD, SLC27A2, ABLIM1, CELSR2, KLK11, MED24, MICB, CHPT1, KAZN, FOS, PLK4, INHBB, CLDN7, WWC1, ST6GALNAC2, PDZK1, FRK, SEC14L2, SULT2B1, SERPINA5, RAB31, ELOVL5, ZFP36, STC2, TFPI2, KLK10, GPER1, CCNA1, TSPAN13, MYBL1, IDH2, JAK1, DHRS3, SLC37A1, HSPA4L, NPY1R, DLC1, GAL, PPIF, MAPK13, MUC1, HR, MOCS2, CALCR, RPS6KA2, SNX10, ASS1, CALB2, ELOVL2, MED13L, CA2, UNC13B, TH, CXCL14, SLC7A2, ASCL1, CCND1, GINS2, AFF1, CPE, TPBG, SVIL, MLPH, ST14, SLC7A5, CDH1, NRIP1, RAPGEFL1, CISH, FKBP5, IL17RB, KCNK5, ADCY1, DCXR, PODXL, MAPT, GAB2, OVOL2, ABHD2, UGDH, CXCL12, AQP3, EGR3, PDCD4, SCNN1A, RETREG1, OLFM1, GREB1, RNASEH2A, MINDY1, PERP, PKP3, BCL2, AREG, RAB17, KLF10, WFS1, FARP1, HMGCS2, ADD3, MYBBP1A, ACOX2, INPP5F, SLC2A8, GFRA1, OLFML3, GLA, FOXC1, BAG1, NADSYN1, TOB1, EMP2, UGCG, SLC24A3, SERPINA1, REEP1, HPRT1, TMPRSS3, BHLHE40, ANXA9, FCMR, AGR2, SLC39A6, TJP3, LTF, KRT8, CDC6, NCOR2, TTC39A, IMPA2, CACNA2D2, FABP5, ALDH3B1, DYNLT3, NMU, SFN, BCL11B, DNAJC1, SLC16A1, PRLR, IL6ST, MDK, ASB13, ZNF185, DLG5, CKB, FHL2, NXT1, SLC19A2, CLIC3, SEMA3B, CHST8, PTGES, ABAT, CBFA2T3, CD44, LARGE1, SERPINA3, SLC2A1, GALE, SGK1, KCNK15, LAD1, BLVRB, AR, THSD4, SLC1A1, PAPSS2, ETFB, FGFR3, KRT15, PEX11A, RARA, TFF1, RASGRP1, TIAM1, LSR, ITPK1, PRSS23, MAST4, BTG3, RABEP1

Column: 12964_2025_2639_MOESM3_ESM.xlsx-Genes_in_Figure_5D-Unnamed_2
Genes (331): SMIM5, STON1, AMIGO2, NEIL3, SIAH2, ZNF704, TCP11L2, C9orf152, RIN2, IL1R1, CLEC3A, HPX, RND1, MYO1B, C5AR2, IL17RB, NHERF1, CLMN, ARTN, HEY2, HCAR2, PLEKHF1, MYBL1, RNF144B, CDYL2, SLC7A5, CELSR2, PDZK1, SLITRK4, GAL, TGFB3, UNC5C, ATP6V0A4, TH, BFSP2, MANEAL, KCNK6, RERG, KMO, PRAG1, NANOS1, ZNF467, MMP16, TENT5B, HDAC9, GRIK3, SEMA6D, CEACAM6, KRT81, KLK11, TP53INP1, SGCG, JAK2, CLIP4, ID2, BLNK, GRAMD2B, VTCN1, THBS1, CYP1A1, FMN1, VGLL1, ZNF703, PPM1K, FCMR, RAPGEFL1, MPPED2, ABCC5, PTGER4, IGFBP4, CTNND2, OSGIN1, EGR3, RRM2, BAMBI, DRAM1, DSCC1, KRT24, EEIG1, USP31, ZNF750, THSD4, PHEX, CA5B, ST3GAL1, LYPD3, WWC1, FOS, KCNJ13, C1orf115, SERPINA5, CCNG2, ACOX2, ADCY9, C1QTNF6, MME, BEX4, HSPB8, HCAR1, CCND1, HCK, TMTC2, DLX2, UGT2B15, CREBRF, SERPINA1, FKBP4, RPRM, KCNJ8, PMAIP1, ARID5B, TM4SF1, ST6GAL1, DKK1, NEIL2, KRT13, PPFIBP2, RUNDC3B, ORC1, NOS1AP, MTHFD1L, AQP3, ABCG1, EDN2, ENC1, CEMIP, FAM110B, NBEA, SPINK4, NPY5R, LIMA1, PMP22, GRB14, NOD2, RARA, PIK3R3, MCM7, COL28A1, SP6, EFNB2, TFCP2L1, ID3, PTGES, FHL1, SLC12A2, DAB2, IQGAP2, SOCS2, KRT4, PDLIM3, PIK3IP1, PLIN5, CXCR4, ERBB2, FBXO32, PRKG1, CISH, IGDCC3, SEC14L2, TMEM45B, RBM24, MGP, TSPAN1, CYP4B1, RBBP8, NELL2, SYBU, RASGRP1, LDLRAD4, A4GALT, GRHL3, SOX2, PGM5, VEGFC, NPY1R, RAP1GAP, PGR, TNFRSF11B, UPK1A, SERHL2, PRSS8, PLCL1, RTL5, CORO2A, RFTN1, EXO1, MAT1A, ADRA2A, GJB3, SGK1, NECTIN4, CFAP206, ST8SIA4, ACKR3, PCDH7, MICB, CDKN2B, SOX9, DDIAS, CYP26B1, TGFB2, TNS3, GREB1, ADORA1, NTN4, ATP2C2, ANXA3, CRYM, GABBR2, NXPH3, ADRB1, MYC, DTL, EGLN3, CDC6, MAB21L4, LONRF2, MCM10, ASB13, NCAPG, IGFBP3, ELF3, AMZ1, TSC22D3, AREG, GRB7, ID1, DEPTOR, DDX10, CTPS1, ARL15, KCNK5, PLAT, RND3, S1PR3, NAV2, CMYA5, C6orf141, KCNH1, RAB31, RET, MBOAT1, C1orf226, TPD52L1, PFKFB3, SMAD6, TFF1, ELOVL2, ARL4D, LXN, MGAT3, KRT86, BIK, DRD1, PRSS23, NR5A2, KLHDC7A, ITGB6, ELF5, TP53INP2, ABCA1, RAB27B, NPNT, FAM110C, CHAC1, FOXC1, ATP8A1, P2RX2, FAM171B, STC2, PDP1, RAB26, BCAS1, NDRG1, NUAK1, REL, PLK2, EPAS1, SLC22A5, UPK2, CTSD, GATA4, OLFM1, CDC45, BMF, LNX1, ARHGEF37, FPR3, SGK3, CD44, SACK1A, CCDC88C, RNF43, SOX3, EFEMP1, LRP8, SELENBP1, NOP16, PPIF, CAMK2N1, FBN2, TPBG, EMP1, FHL2, GPR68, ANTXR2, BTG2, RBP7, ACHE, CXXC5, NRIP1, CXCL12, SLIT2, MREG, FAM107B, CHST8, ATRNL1, MYB, WNT11, SPRY1, PXK, TMPRSS3, NKAIN1, TRPC6, DOK7, PVALB, CASTOR1, CA8, CSTA, SFXN2, SLC47A1

Column: 12964_2025_2639_MOESM3_ESM.xlsx-Genes_in_Supplementary_Fig_4A-Unnamed_2
Genes (36): MYC, ENC1, VTCN1, KCNK5, ELOVL2, HCAR1, BTG2, ADRA2A, FHL2, MYB, FOXC1, ZNF703, LIMA1, STC2, IL17RB, PPFIBP2, RAB31, RBM24, RBP7, CELSR2, GREB1, TPD52L1, HSPB8, SLC7A5, TP53INP1, PDZK1, DDIT4, NPY1R, CXCL12, CCNG2, SGK3, RERG, BLNK, NRIP1, MYBL1, STON1

Column: 12964_2025_2639_MOESM3_ESM.xlsx-Genes_in_Supplementary_Fig_4B-Unnamed_2
Genes (152): MREG, GREB1, S1PR3, AMZ1, CXCL12, VEGFC, ARHGEF37, BIK, TGFB2, CASTOR1, EDN2, NOP16, ADORA1, NEIL2, IL1R1, RARA, LONRF2, RND3, ARL4D, STC2, RUNDC3B, SYBU, EEIG1, CDYL2, DRAM1, HEY2, SEC14L2, STON1, RIN2, PLK2, DOK7, PTGER4, RNF144B, SIAH2, C1orf226, SLC7A5, GRHL3, ELF5, CCND1, MYC, EGR3, CELSR2, MYB, ASB13, IGFBP4, FOS, BMF, SGK1, FCMR, JAK2, OSGIN1, HCK, FOXC1, RNF43, BLNK, ADCY9, NRIP1, PRAG1, IL17RB, LIMA1, PDZK1, NR5A2, FKBP4, KRT13, FAM110C, SMAD6, PTGES, HCAR1, SOCS2, GRB7, ID1, LNX1, RBM24, ID2, CFAP206, PPIF, RPRM, DDX10, ST8SIA4, TPD52L1, PFKFB3, THBS1, NKAIN1, FAM171B, SP6, MYBL1, SLITRK4, SOX2, ADRB1, TENT5B, MANEAL, SLC22A5, TM4SF1, RET, PIK3R3, CISH, AMIGO2, ARID5B, WWC1, PLIN5, KCNK6, CCDC88C, NHERF1, SGK3, SLC47A1, KCNK5, MICB, C9orf152, SGCG, PMAIP1, HSPB8, NUAK1, MBOAT1, CMYA5, TP53INP1, ID3, EGLN3, LYPD3, ELOVL2, TMPRSS3, BTG2, CCNG2, KCNJ8, FAM107B, DEPTOR, HCAR2, DRD1, TGFB3, PXK, SFXN2, RAB31, RAB27B, PPFIBP2, USP31, REL, NPY1R, CREBRF, SPRY1, FHL2, BAMBI, CXXC5, GRAMD2B, ZNF703, FMN1, ENC1, ZNF467, RBP7, RAPGEFL1, RASGRP1, PDP1, PGR, TNFRSF11B

Column: 12964_2025_2639_MOESM3_ESM.xlsx-Genes_in_Supplementary_Fig_4C-Unnamed_2
Genes (55): TMEM45B, ZNF750, DTL, SOX9, RERG, ORC1, AREG, SLC12A2, CEACAM6, ZNF704, OLFM1, NDRG1, TSC22D3, KRT86, ANXA3, ABCG1, TMTC2, EFEMP1, TP53INP2, PRSS8, CLEC3A, ARL15, NECTIN4, ATP6V0A4, KCNJ13, CORO2A, RBBP8, CDC6, MME, CDC45, RAP1GAP, BEX4, CDKN2B, SMIM5, TNS3, TFF1, ERBB2, DDIAS, ELF3, CYP1A1, IQGAP2, ATP2C2, ATP8A1, RAB26, NELL2, BCAS1, C6orf141, SELENBP1, NANOS1, MTHFD1L, NOS1AP, VTCN1, KMO, NPNT, TPBG

Column: 12964_2025_2639_MOESM3_ESM.xlsx-Genes_in_Supplementary_Fig_4D-Unnamed_2
Genes (43): CYP26B1, MYO1B, NEIL3, CLIP4, ST3GAL1, IGFBP3, LDLRAD4, MAB21L4, SPINK4, FHL1, ACOX2, ARTN, GAL, MPPED2, CTPS1, GABBR2, CEMIP, NCAPG, LXN, MCM7, LRP8, UPK1A, PMP22, CXCR4, AQP3, SERHL2, EMP1, VGLL1, DLX2, UGT2B15, RRM2, GJB3, NXPH3, DAB2, FBN2, P2RX2, ACHE, WNT11, MCM10, C5AR2, UPK2, CRYM, GRB14
